Source: Rummagene, which extracts columns of genes from supplementary tables. Genes are given as human symbols even where the study used another organism, and not in the table's order.

Genes (5): CD163, CD34, CD68, CNN1, PECAM1
Column: nanomaterials-11-01613.nxml--Antibody
Caption: (αSMA) and calponin 1 (CNN1); and the immune cell markers CD68, CD163, and CD11b (**Table 1**)  Antibody information for immunohistochemistryCD31CD34αSMACNN1CD68CD163CD11b

Paper: PMC8235366
